Paper: PMC13586155
Gene lists read by software from the paper's tables and supplementary files (Rummagene). Names were converted to human gene symbols, whatever the organism studied; row order is not kept.

Column: 41522_2026_1043_MOESM1_ESM.pdf-155-BZZ1
Genes (37): AGTPBP1, AICDA, BCAR1, CAP1, CASP8, CBR1, CCN1, CCR4, CCT2, CCT3, CCT5, CCT6A, CCT7, CCT8, CCZ1, CDC20, CDC23, CDC27, CDC34, CDC37, CDC42, CDC45, CDC5L, CDK7, CNOT1, FBXW7, MCM4, MCM5, MCM7, NR1I3, NR1I4, RBPJ, SEPTIN7, SERPINH1, SLC12A1, SLC12A2, VCP

Column: 41522_2026_1043_MOESM1_ESM.pdf-221-RLI1
Genes (32): NR4A2, POLR1A, POLR1B, POLR1C, POLR1G, POLR2D, POLR2G, POLR2H, POLR2J, POLR3D, POLR3K, PTBP3, RPF1, RPF2, RPL10, RPL10A, RPL11, RPL12, RPL13, RPL14, RPL18, RPL23A, RPL27A, RPL28, RPL29, RPL3, RPL30, RPL32, RPL35, RPL38, RPL39, RSL24D1

Column: 41522_2026_1043_MOESM1_ESM.pdf-229-THS1
Genes (28): ALKBH8, BCCIP, CAND1, NTRK1, TAX1BP3, TIMM10, TIMM17A, TIMM21, TIMM22, TIMM23, TIMM44, TIMM50, TIMM9, TIPRL, TOM1, TOMM20, TOMM22, TOMM40, TOP1, TOP2A, TPI1, TPM2, TPSAB1, TPT1, TRMT1, TRPC3, TYW2, ZNF787

Column: 41522_2026_1043_MOESM1_ESM.pdf-231-UPC2
Genes (35): ARMC3, ATP6V1B1, ATP6V1C2, ATP6V1D, ATP6V1E2, ATP6V1G2, ATP6V1H, CHMP2A, CHMP3, CHMP6, DHODH, NOL6, PIK3C3, PIK3R4, SNF8, TBL3, TSG101, UCK1, USO1, UTP15, UTP18, UTP20, UTP4, UTS2R, VCX, VMA12, VMA22, VPS11, VPS16, VPS28, VPS35, VPS36, VPS4A, WDR36, WDR43
